Paper: PMC7963124
Source: Rummagene, which extracts columns of genes from supplementary tables. Genes are given as human symbols even where the study used another organism, and not in the table's order.

Column: PLD3-5-e00311-s001.docx-0-Unnamed_0
Caption: spectrograms contained the quasi‐molecular ion peak and major fragments, respectively, were displayed in Figures **S2–S8**  Table S1‐S4 and Fig S1‐S8  Click here for additional data file
Genes (10): F12, F8, ATP5PF, F3, F7, F2, F11, F5, F9, F10
